Gene lists read by software from the paper's tables and supplementary files (Rummagene). Names were converted to human gene symbols, whatever the organism studied; row order is not kept.

Genes (5): ALCAM, CD44, CXCR4, SOX2, THY1
Column: 12943_2023_Article_1748.nxml--CSCs
Caption: (CSCs) stand for a small subpopulation of the tumor and possess self-renewal properties [2, 2**1**]  Characterization of surface markers of CSC in the tumor immune microenvironmentEpCMACD44CD44 + /CD133 +CD44 + CD90 +CD90CXCR4CD166SOX2Nanog

Paper: PMC9942413
